Gene lists read by software from the paper's tables and supplementary files (Rummagene). Names were converted to human gene symbols, whatever the organism studied; row order is not kept.

Genes (6): KMT5B, KDM3A, KDM6A, EZH2, SETDB1, KMT2C
Column: 12311_2023_1560_MOESM6_ESM.xlsx-histone_lyseine_methlation-GO_0034968

Paper: PMC10951037
